Gene lists read by software from the paper's tables and supplementary files (Rummagene). Names were converted to human gene symbols, whatever the organism studied; row order is not kept.

Genes (6): DRD2, NRG1, OPCML, PLXNA2, PPP3CC, RGS4
Column: v1.xml-Table_2-SRVS_L1

Genes (5): DRD2, H2BC11, NRG1, OPCML, PLXNA2
Column: v1.xml-Table_2-Unnamed_4

Genes (5): DAOA, NRG1, OPCML, PRSS16, RPP21
Column: v1.xml-Table_2-Unnamed_6

Paper: PMC4130811
